Paper: PMC10990097
Source: Rummagene, which extracts columns of genes from supplementary tables. Genes are given as human symbols even where the study used another organism, and not in the table's order.

Column: pnas.2319429121.sd01.xlsx-diff_gene_TPM_padj0_05-Unnamed_1
Genes (153): AARS1, ABHD4, ABR, ACTB, ACTG1, AEN, AGR2, AJUBA, AKR1C1, AKR1C2, AKR1C3, ALDH3A1, AMD1, ANP32E, ANXA3, ANXA4, ASNS, ATF4, AUP1, AXL, AZIN1, BASP1, BNIP3L, CAPN2, CARS1, CCN1, CD151, CD24, CD59, CNTN1, COL18A1, COL4A2, COL7A1, CORO1C, CPLX2, CSRP1, CXCL5, CYP24A1, DDX23, DKK1, DUSP1, EEF1A1, EIF1, EIF3C, EIF6, EPHA2, EPHB2, EPRS1, FADS1, FADS2, FASN, FAT1, FLNA, FLNB, FN1, FOSL1, GALNT2, GARS1, H3-3B, HKDC1, HSPA1A, HSPG2, IARS1, ID2, IDH1, IDI1, ITGA3, ITGB1, KCNMA1, KIRREL1, KLF10, KRT80, LAMC1, LAMC2, LOXL2, MAP3K14, MARS1, MMD, MT-ATP6, MT-CO1, MT-CYB, MTHFD2, MTUS1, MYH9, MYL6, MYOF, NCAPG, NDST1, NPTX1, OAZ1, OAZ2, PAQR5, PCLAF, PDLIM5, PDZD8, PEA15, PERP, PHB1, PHGDH, PLAU, PLEC, PODXL, PRMT1, PRPF3, PRPF8, PSAT1, PTP4A1, PTPRF, PVR, RCN1, RHOQ, RPL10, RPL26, RPLP0, RPS14, RPS19, RPS5, RRM2, SAT1, SCD, SERPINE1, SLC12A2, SLC16A3, SLC1A5, SLC3A2, SLC4A7, SLC7A5, SMAD3, SMOX, SNRNP200, SPTBN1, SPTSSA, SRSF7, STC2, SYNE1, TARS1, TCIM, TGFBI, TNFRSF10B, TNFRSF12A, TOP2A, TP53, TPM1, TRIML2, TRIO, VCL, VMP1, WDR1, XPOT, YARS1, ZFAND5, ZNF655, ZZEF1
